Source: Rummagene, which extracts columns of genes from supplementary tables. Genes are given as human symbols even where the study used another organism, and not in the table's order.

Genes (6): BDNF, PENK, SREBF1, HTT, GAPDH, DRD2
Column: fncel-07-00037.nxml--Gene_symbol
Caption: cDNA products were subjected to qRT-PCR of selected genes (Table **2**)  TaqMan gene expression assay details used for qRT-PCRGAPDHHTTPGC1aDRP1BDNFDRD2PENKSREBP1β-III-TUBULIN

Genes (5): DRD2, HTT, BDNF, SREBF1, PENK
Column: fncel-07-00037.pdf-2-GAPDH

Paper: PMC3617399
